Source: Rummagene, which extracts columns of genes from supplementary tables. Genes are given as human symbols even where the study used another organism, and not in the table's order.

Genes (951): AACS, AAGAB, AAK1, AAMP, AARS1, AASDHPPT, ABCE1, ACBD6, ACOT7, ACP1, ACSS2, ACTR10, ACTR1A, ADAT1, ADH5, ADI1, ADISSP, ADK, ADPRS, ADSL, ADSS2, AHCY, AHCYL1, AHR, AHSA1, AJUBA, AK1, AK5, AK6, AKR1A1, AKR1C3, AKT1, AKT2, ALG13, AMPD2, ANKRD28, ANKRD44, ANP32B, ANP32E, ANXA1, ANXA5, ANXA7, AP3B1, AP3D1, AP3M1, AP3M2, AP3S1, AP5Z1, APAF1, APBB1IP, APEX1, APIP, ARCN1, ARFGAP2, ARFGEF3, ARHGAP1, ARHGAP12, ARHGAP18, ARHGAP29, ARHGDIA, ARHGEF10, ARHGEF18, ARHGEF7, ARIH2, ARL2BP, ARMC6, ARPIN, ARPP19, ASCC2, ASL, ASMTL, ASNS, ASPSCR1, ATG3, ATG7, ATIC, ATXN2L, ATXN3, AVEN, BABAM1, BAG3, BCAT1, BCCIP, BCL10, BDH2, BKGD, BLOC1S3, BLTP3A, BLTP3B, BLVRA, BRAP, BRCC3, BSDC1, BTF3L4, C11orf68, C14orf119, C7orf25, CACYBP, CAMK2D, CAMK2G, CAMSAP1, CAND2, CAPN1, CAPN7, CARM1, CARS1, CASP4, CAST, CBLB, CBR1, CBR3, CBS, CC2D1A, CCDC186, CCDC22, CCDC25, CCDC43, CCDC88A, CCDC91, CCT2, CCT5, CCT8, CDC123, CDC34, CDC37L1, CDK6, CDKN2A, CDKN2C, CDV3, CEP170, CERT1, CFAP298, CFDP1, CFL1, CGGBP1, CHMP1A, CHMP4A, CHMP7, CHORDC1, CHUK, CIAPIN1, CLASP2, CLIC1, CLIC4, CLIP2, CMTR1, CMTR2, CNDP2, CNN2, CNN3, COASY, COG1, COG3, COG4, COG5, COG7, COG8, COMMD5, COMMD8, COMMD9, COPA, COPG2, COPZ2, COTL1, CRBN, CRK, CRTC3, CSE1L, CSK, CSRP1, CSRP2, CSTB, CTPS1, CTPS2, CTTNBP2NL, CTU2, CUEDC2, CUL2, CUTA, CUTC, CXorf38, CYRIA, CYRIB, DBI, DBNL, DCP1A, DCP1B, DCPH1, DCTD, DCTN1, DCTN3, DCTPP1, DCUN1D1, DCUN1D5, DDAH1, DDX19B, DDX60, DDX60L, DENND3, DENR, DHRS9, DHX58, DIS3L2, DMXL2, DNAJB1, DNAJC2, DNAJC6, DNAJC9, DNM1L, DNM2, DNMBP, DOCK1, DOCK7, DOHH, DPH1, DPP3, DPP9, DPYD, DPYSL2, DPYSL3, DR1, DRAP1, DSTN, DTNBP1, DUS1L, DUS3L, DUSP3, DVL2, DVL3, DYM, DYNC1H1, DYNC1I2, DYNC1LI1, DYNLRB1, ECPAS, EDF1, EDRF1, EEF1A1, EEF1B2, EEF1G, EEF2, EHBP1L1, EHD1, EHD3, EHD4, EIF2A, EIF2AK2, EIF2AK4, EIF2S2, EIF4A1, EIF4B, EIF5, EIF5A, ELMO2, ELOB, ELP4, EML2, EML3, ENO2, EPM2AIP1, ERF, ESD, EVI5L, EXOC3, EXOC4, FABP5, FAH, FAM107B, FAM114A2, FAM50A, FARSB, FASN, FBXL18, FBXO30, FBXO9, FDPS, FER, FEZ2, FGGY, FHIP2A, FHL3, FHOD3, FIG4, FIGN, FKBP3, FKBP4, FLNB, FLNC, FMR1, FN3KRP, FOXO3, FSD1, G6PD, GAB2, GALE, GALK2, GAMT, GAPDH, GAPVD1, GART, GATD1, GBE1, GBP1, GCLC, GCLM, GCN1, GDI1, GFPT1, GINS1, GINS4, GLCCI1, GLOD4, GLRX, GLRX3, GLTP, GMFB, GMNN, GMPPA, GMPPB, GMPR, GMPR2, GMPS, GNL1, GNPDA1, GNPDA2, GOT1, GPHN, GPI, GPN2, GRB10, GRB2, GSDME, GSK3A, GSN, GSPT1, GSTM1, GSTM3, GSTO1, GSTP1, GSTT2, GSTZ1, GTF2E2, GTF2F2, HAUS1, HDGF, HDHD2, HEBP2, HEMK2, HERC5, HERC6, HIF1AN, HINT1, HLCS, HMGB2, HMGCS1, HPF1, HPRT1, HPS5, HPS6, HSF1, HSP90AA1, HSP90AB1, HSPA4L, HSPH1, HYI, IAH1, IDE, IDH1, IFI16, IFI35, IFIH1, IFIT1, IFIT2, IFIT3, IFIT5, IFT22, IFT27, IFT74, IFT80, IFT88, IGBP1, IGHMBP2, ILKAP, IMPA1, INPP4B, INPPL1, IPO11, IPO13, IPO7, IRAK4, IREB2, IRF9, IRGQ, IRS2, ISG15, ISG20, KATNA1, KBTBD2, KCMF1, KCTD9, KIAA1217, KIF13B, KIF1C, KIF2A, KLHDC4, KPNA4, KSR1, KTI12, L3HYPDH, LAP3, LATS2, LDHA, LDHB, LIG4, LIMK1, LPIN2, LRRC42, LRRC47, LSM1, LTA4H, LTN1, LTV1, LYPLAL1, LYSMD2, LZIC, LZTFL1, MAGED2, MALT1, MAP1A, MAP1S, MAP3K2, MAP3K7, MAP7D1, MAPDA, MAPK1, MAPK14, MAPK3, MAPK8, MAPKAP1, MAPRE1, MAST4, MASTL, MAT2A, MAT2B, MB21D2, MCC, MCRIP1, MCTS1, MDH1, MDP1, ME1, METAP2, METTL1, MID1, MIF, MIF4GD, MINDY3, MLKL, MOCS3, MON2, MPI, MPST, MRTFA, MT2A, MTAP, MTHFD1, MTMR12, MTMR3, MVB12A, MVP, MYH9, MYL12B, MYL6B, MYL9, N4BP1, NAA10, NAA16, NAA38, NAA40, NAA50, NAB2, NACA, NADK, NADSYN1, NAE1, NAMPT, NANS, NAP1L1, NAP1L4, NAPA, NASP, NCOA7, NDRG1, NECAP1, NEDD1, NEK7, NEK9, NGLY1, NHEJ1, NHERF1, NHLRC2, NIBAN2, NME1, NME7, NMI, NMT1, NMT2, NOB1, NPEPPS, NQO1, NQO2, NRBF2, NRBP1, NSFL1C, NSMAF, NSUN6, NT5C, NT5C2, NT5DC1, NTPCR, NUBP1, NUBP2, NUDCD1, NUDCD2, NUDT15, OARD1, OAS1, OAS2, OAS3, OASL, OPTN, OSGEP, OTUB1, OXSR1, PA2G4, PACS1, PACSIN2, PAFAH1B2, PAIP1, PAIP2, PAK1, PAK2, PAPOLA, PAPSS1, PAPSS2, PARK7, PARP10, PARP12, PARP4, PARP9, PAXX, PBK, PCBP4, PCLAF, PCMT1, PCMTD1, PCNP, PCYT1A, PDAP1, PDCD10, PDCD2L, PDCD4, PDCD5, PDE1C, PDE5A, PDLIM4, PDPK1, PDRG1, PDXDC1, PDXP, PEA15, PEBP1, PELO, PEPD, PFDN1, PFDN2, PFDN6, PFKFB2, PFKL, PFKM, PFKP, PFN1, PFN2, PGAM1, PGD, PGK1, PGLS, PGM1, PGM2, PGM2L1, PGM3, PHGDH, PHKA2, PHPT1, PIH1D1, PIKFYVE, PIN1, PITHD1, PITPNA, PITPNB, PKM, PLA2G4A, PLCG1, PLEKHA2, PLEKHA8, PLIN3, PLPBP, PM20D2, PMM1, PMVK, POLI, PPCS, PPIA, PPIAL4G, PPID, PPM1F, PPME1, PPP1R37, PPP1R7, PPP2R2A, PPP2R5B, PPP2R5E, PPP3CA, PPP6R2, PRDX2, PRDX6, PREP, PRKAA1, PRKAA2, PRKACA, PRKAG2, PRKD2, PRKRIP1, PRRC1, PRTFDC1, PRUNE1, PSAT1, PSMB10, PSMB8, PSMB9, PSMD5, PSME1, PSME2, PSMF1, PSMG2, PSMG4, PSPH, PTGES3, PTGR1, PTGR2, PTK2, PTPA, PTPN12, PUDP, PXK, PXN, PYCR3, PYGL, PYM1, RAB3GAP1, RABGAP1, RABGAP1L, RAD23A, RAD51, RAF1, RAN, RANBP1, RANBP3, RAPGEF1, RAPH1, RBCK1, RECQL, RELCH, REV3L, REXO2, RFK, RGS10, RIGI, RIMOC1, RIOK3, RLIG1, RNASEH2A, RNF113A, RNF114, RNF123, RNF14, RNF213, RNF220, RNH1, RNPEP, ROCK2, ROGDI, RPAP1, RPAP3, RPE, RPL19, RPL22, RPL36A, RPLP1, RPS11, RPS17, RPS2, RPS5, RPS6, RPS6KB1, RPSA, RSU1, RTTN, RUBCN, RWDD4, S100A6, SAAL1, SACK1D, SAE1, SAMD9, SAMD9L, SAMHD1, SASS6, SBDS, SCRN3, SDSL, SEC13, SEC23A, SEC23B, SEC23IP, SEC24A, SEC24D, SEC31A, SERBP1, SERPINB6, SERPINB8, SETD7, SH2D4A, SH3BGRL, SH3BP1, SH3D19, SH3GL1, SH3GLB1, SH3GLB2, SH3KBP1, SHFL, SKIC3, SLC43A3, SLFN5, SLK, SMAD5, SMG1, SMG6, SMG8, SMS, SMYD3, SMYD4, SMYD5, SNRK, SNX1, SNX12, SNX2, SNX5, SNX8, SOD1, SPAG7, SPAG9, SPATS2, SPATS2L, SPIRE1, SRGAP2, SRI, SRP72, ST13, STAT1, STAT2, STAT3, STAT5B, STAT6, STK17A, STK24, STK39, STMN1, SUB1, SURF2, SWAP70, SYNRG, SZRD1, TAB2, TAGLN2, TAGLN3, TALDO1, TARS1, TATDN1, TATDN3, TBC1D2, TBC1D22A, TBC1D8B, TBC1D9B, TBCA, TBCB, TBCE, TBCEL, TCP1, TDRD7, TES, TFCP2, TFG, TGM2, TGS1, THADA, THOP1, THTPA, THYN1, TKT, TMEM263, TOM1L1, TOMM34, TP53I3, TP53RK, TPI1, TPM4, TPT1, TRAF1, TRAFD1, TRAPPC1, TRAPPC13, TRAPPC4, TRAPPC8, TRIM2, TRIM21, TRIM25, TRIM3, TRIM34, TRIM38, TRIP13, TRIP4, TRIR, TRMT11, TRPC3, TSC1, TSC2, TSC22D1, TSC22D4, TSLIG2, TSNAX, TSSC4, TTC21B, TTC28, TTC4, TTC5, TTI1, TTLL12, TUBA1B, TUBA1C, TUBAL3, TUBB3, TUBB4A, TUBGCP3, TUT4, TUT7, TXN, TXNDC17, TXNL4B, UAP1L1, UBA1, UBA2, UBA3, UBA5, UBA6, UBA7, UBAP2L, UBE2D3, UBE2E1, UBE2F, UBE2K, UBE2L6, UBE2M, UBE2N, UBE2O, UBE2V1, UBE2Z, UBFD1, UBLCP1, UBR4, UBXN1, UBXN7, UCHL1, UCHL3, UCK2, UGDH, UGP2, UMPS, UPP1, URI1, UROD, UROS, USO1, USP13, USP14, USP18, USP25, USP47, USP5, USP9X, VAC14, VARS1, VAT1, VBP1, VCL, VIPAS39, VPS13D, VPS16, VPS18, VPS25, VPS29, VPS33A, VPS33B, VPS35, VPS35L, VPS4B, VPS50, VPS52, VPS53, WARS1, WASHC2A, WASHC2C, WASHC4, WDFY3, WDR19, WDR4, WDR44, WDR45, WDR47, WDSUB1, WEE1, WIPI2, WWC2, XPNPEP1, XPO5, XPOT, YARS1, YKT6, YTHDF1, YWHAE, YWHAH, YWHAQ, ZC2HC1A, ZFYVE26, ZNFX1, ZNG1B, ZNRD2, ZSWIM8, ZWILCH, ZYG11B, ZYX
Column: 42003_2021_2708_MOESM1_ESM.xlsx-Up-regulated_proteins-name; 42003_2021_2708_MOESM1_ESM.xlsx-Up-regulated_proteins-ID
Caption: The wrong Supplementary Data **2**  Supplementary Data 2

Genes (279): AATF, ABCB6, ABHD10, ADAM12, ADPGK, AFF1, ALAS1, ALDH1B1, ALG8, ANKRD61, ANTXR1, APMAP, ARG2, ARHGAP23, ARMCX2, ARSA, ASH1L, ATAD2, ATAD3A, ATP11A, ATP5F1E, ATP5MF-PTCD1, ATP6V0A4, AUP1, BCAT2, BEND3, BIRC5, BOLA3, BOP1, BPNT2, BRIX1, CALHM5, CASP8AP2, CAV1, CBX2, CBX5, CCDC86, CDCA5, CDCA7L, CDCA8, CDIPT, CDK5RAP1, CDK5RAP3, CEBPZ, CEBPZOS, CENPE, CENPT, CFAP161, CHAF1A, CHLSN, CMC2, COL13A1, COQ5, COXFA4, CTR9, CTSB, CTSC, DAAM2, DAP3, DAPK1, DDX21, DDX50, DIPK1A, DPY19L4, DSEL, EBP, ECI2, ELL2, ENDOG, ENTPD4, ERBB2, ETFB, EXTL3, FADS3, FAM20B, FAM234A, FAS, FASTKD1, FASTKD2, FUNDC2, GGH, GLA, GOLM2, GPAT4, GPATCH4, GRPEL1, GRPEL2, GRSF1, GTF2H3, H4C1, HACD3, HEXA, HHIP, HNRNPA3, HSDL1, HTRA1, HTRA2, IDH3B, JAGN1, JAM3, KHDRBS1, KIF18A, KIF20A, KIF4A, KIRREL3, KNL1, KRI1, LCOR, LLPH, LMBR1L, LOXL1, LPGAT1, MAN1A2, MAN2B1, MBD1, MCAM, MEN1, MGST1, MICOS13, MIGA1, MIS18BP1, MKI67, MLF2, MPHOSPH8, MRM3, MRPL10, MRPL12, MRPL2, MRPL20, MRPL28, MRPL39, MRPL4, MRPL45, MRPL47, MRPL49, MT-ND5, MTERF3, MTFMT, MTREX, MYRF, NACC2, NCAPG2, NDUFB8, NDUFV1, NIFK, NOL7, NOM1, NSA2, NSUN4, NUP50, OAT, OPA1, OSGEPL1, PARP16, PATZ1, PDHA1, PEF1, PES1, PHC1, PINX1, PKMYT1, PLBD2, PLGRKT, POLR1B, PPRC1, PPT1, PRCP, PRDX3, PRELID1, PRP4K, PRR11, PTGFRN, RAB2A, RAB32, RAB3B, RAB4A, RACGAP1, RB1, RBM12B, RBM19, RBM34, RBMX2, REEP5, RNGTT, RREB1, RRP9, SAP18, SATB2, SCAMP3, SCD5, SCPEP1, SEC11C, SEMA4B, SERINC3, SERPINC1, SHCBP1, SHROOM3, SLC19A1, SLC25A15, SLC25A30, SLC25A5, SLC25A6, SLC26A2, SLC35A3, SLC35B2, SLC39A10, SLC61A1, SLC6A15, SMPDL3A, SNRPB, SNRPB2, SNRPE, SNTB1, SORT1, SPOUT1, SPRY4, SREBF2, STX10, STX1B, SUMF1, SUV39H1, SYF2, TADA3, TARS2, TCTN3, TEAD1, TECR, TFAM, TGFBI, THBS1, TIMM23, TIMM8B, TMED9, TMEM147, TMEM161A, TMEM87A, TMTC3, TMX4, TOMM22, TOMM40L, TOP2A, TPCN1, TRAM2, TRHDE, TRIM24, TRMT61B, TSPAN10, TTF1, TXN2, TXNDC11, TXNDC15, TXNRD3, UBAC2, UBE2G2, UBXN8, UHRF1, UNC119, UNG, UQCC1, UTP3, VARS2, VMA12, VMA21, VTN, WDR76, WFS1, WNT5B, YTHDC1, ZBTB1, ZBTB10, ZBTB20, ZBTB38, ZBTB45, ZDHHC3, ZHX1, ZMPSTE24, ZNF280D, ZNF574, ZNF592
Column: 42003_2021_2708_MOESM1_ESM.xlsx-Down-regulated_proteins-name; 42003_2021_2708_MOESM1_ESM.xlsx-Down-regulated_proteins-ID
Caption: The wrong Supplementary Data **2**  Supplementary Data 2

Paper: PMC8484276
